Gene lists read by software from the paper's tables and supplementary files (Rummagene). Names were converted to human gene symbols, whatever the organism studied; row order is not kept.

Genes (8): ARRDC3, FBLN5, FOXO1, HMGB3, PARP1, TACC1, TPD52, TPM3
Column: main.nxml-Table_3-miRNA; main.nxml-Table_4-Fold-change_2-ΔΔCT

Paper: PMC10846318
